Paper: PMC9120905
Source: Rummagene, which extracts columns of genes from supplementary tables. Genes are given as human symbols even where the study used another organism, and not in the table's order.

Column: MOL2-16-2015.nxml--Marker
Caption: the level of MRD at EOI (CD34, CD38, and CD66c; univariate linear regression, Table **2**)  Immunophenotypic marker expression and minimal residual disease. Markers were tested in univariate and multiple regression analysis with log‐transformed end of induction (day 29) minimal residual disease level as outcome. Markers were analyzed as categorical variables based on marker expression levels, using a combined score with four levels (negative/PD/PN/PB), where cases with bimodal and unimodal expression were pooled according to the score of the dominant subpopulation in cases with bimodal expression and the score of the whole population in cases with unimodal expression. The effects are estimates of the ratio between the MRD levels for the given marker expression level compared with the reference group. CD34 reference group: CD34 negative. CD38 reference group: CD38PN. nTdT reference group: nTdTPN. Age was treated as a quantitative variable, where the effect on MRD corresponds to a 10‐year increase in age. PB, positive bright; PD, positive dim; PN, positive normal; WBC, white blood cell count (peripheral blood)CD34CD38CD10CD20CD19CD45CD22nTdTCyCD22CyCD79alfaCD133CD13CD66cCD33CD15AgeWBC at diagnosisCytogenetic group
Genes (11): PROM1 PTPRC FUT4 CD38 CD33 MME CD19 CD22 CEACAM6 CD34 ANPEP

Column: MOL2-16-2015-s001.docx-0-CD_marker; MOL2-16-2015-s001.docx-1-Unnamed_0
Caption: are not always present in leukemic bone marrow samples at time of diagnosis (Fig. **S1**)  Fig. S1. Gating strategy for nonmalignant B‐lymphopoiesis in the bone marrow. Fig. S2. Immunophenotypic heterogeneity in BCP‐ALL. Fig. S3. Association between gene expression and protein expression for immunophenotypic markers in BCP‐ALL. Fig. S4. Principal component analysis of CD34‐positive and CD34‐negative cases. Fig. S5. Gene set enrichment analysis of HSC signature genes and GO biological processes. Figs S6–S15. Significantly altered PPI networks between CD34‐positive and CD34‐negative leukemias. Fig. S16. Top ten enriched pathways in CD34‐negative and CD34‐positive leukemias. Table S1. Reference intervals for immunophenotypic markers. Table S2A. Immunophenotype by cytogenetic subgroup in BCP‐ALL. Table S2B. CD34 expression by cytogenetic subgroup in BCP‐ALL patients with and without gene expression profiling data. Table S3. Top 50 differentially expressed genes among CD34‐positive and CD34‐negative leukemias. Table S4. Significant PPI networks between CD34‐positive and CD34‐negative leukemias. Data S1. List of supplementary references  Click here for additional data file
Genes (12): ANPEP CD34 FUT4 IL3RA PROM1 CD19 CD33 MME CD22 CEACAM6 PTPRC CD38

Column: MOL2-16-2015-s001.docx-3-Ensemble_ID
Genes (50): SLC27A2 EPHA7 FCRLA EFNB1 TLR6 POU4F1 SIPA1L2 CCND2 PAWR ELOVL2 CYTL1 IL13RA1 MYEF2 DAPK1 TMEM236 IL3RA BEST3 ATP1A3 RFLNB CYRIA PLCH1 S100A16 IFI44L KCNQ5 NCKAP5 LOC124903372 FAT1 MCTP2 NID2 VAT1L HBEGF SNAI1 LGMN IKZF2 LAMP5 IL12RB2 ADARB1 RAG2 CD109 SPAG6 ROR1 MRC1 ITGA6 TSPAN7 NETO2 EMP1 TCL1B TMPRSS15 NRG3 SH3BP5

Column: MOL2-16-2015-s001.docx-4-NW_central_gene
Genes (10): RAC2 CD44 BRK1 RUNX3 JAK2 CEP170 PLXNA2 GDI2 CYTH2 NFKB1
